Paper: PMC5848611
Gene lists read by software from the paper's tables and supplementary files (Rummagene). Names were converted to human gene symbols, whatever the organism studied; row order is not kept.

Column: supp_gr.220079.116_Supplemental_Tables_S1-4.xlsx-Supplemental_Table_1-Unnamed_2
Caption: Supplemental Material
Genes (56): ELK1, GATA2, RELA, SP2, THAP1, NFYA, CEBPB, NR2C2, TCF3, ZEB1, MYC, BRCA1, JUN, ZBTB33, TCF12, ARID3A, E2F4, STAT1, USF1, MAX, STAT3, STAT5A, BATF, YY1, ZNF143, POU2F2, CTCF, GATA1, EGR1, TBP, ELF1, ZNF263, ETS1, RFX5, NRF1, FOSL1, IRF1, JUND, SRF, MAFF, REST, FOS, GABPA, USF2, NFIC, NFYB, PAX5, EBF1, SP1, SPI1, MEF2C, MAFK, E2F6, BHLHE40, MEF2A, RXRA

Column: supp_gr.220079.116_Supplemental_Tables_S1-4.xlsx-Supplemental_Table_2-Supplemental_Table_S2_Percentage_of_BSs_overlapped_between_two_cell_lines_or_among_three_cell_lines_for_each_TF; supp_gr.220079.116_Supplemental_Tables_S1-4.xlsx-Supplemental_Table_3-Supplemental_Table_S3_Statistics_of_BSs_and_non-BSs_for_each_TF_in_three_cell_lines
Caption: Supplemental Material
Genes (33): EGR1, E2F4, NFYB, MAX, ZEB1, SPI1, MEF2A, NRF1, PAX5, BHLHE40, ZBTB33, CEBPB, ELK1, EBF1, RFX5, ZNF143, GABPA, TCF3, ELF1, BATF, MEF2C, RELA, JUND, YY1, STAT5A, USF2, MYC, POU2F2, TCF12, USF1, CTCF, SP1, ETS1

Column: supp_gr.220079.116_Supplemental_Tables_S1-4.xlsx-Supplemental_Table_3-Unnamed_7
Caption: Supplemental Material
Genes (37): NRF1, STAT1, MEF2A, ELF1, CTCF, ZNF143, BHLHE40, SP1, JUN, RFX5, MAFF, CEBPB, E2F4, USF1, THAP1, JUND, USF2, SP2, GATA1, MAFK, GATA2, E2F6, NFYA, EGR1, ZBTB33, STAT5A, GABPA, ZNF263, YY1, MYC, ELK1, ETS1, FOSL1, MAX, FOS, SPI1, NFYB

Column: supp_gr.220079.116_Supplemental_Tables_S1-4.xlsx-Supplemental_Table_3-Unnamed_14
Caption: Supplemental Material
Genes (18): JUND, EGR1, MAX, CEBPB, CTCF, ZNF143, MAFK, USF2, YY1, SP2, USF1, SP1, RFX5, GABPA, JUN, NRF1, MYC, TCF12

Column: supp_gr.220079.116_Supplemental_Tables_S1-4.xlsx-Supplemental_Table_4-Supplemental_Table_S4_Model_performances_in_three_cell_lines
Caption: Supplemental Material
Genes (34): USF2, TCF12, EGR1, EBF1, E2F4, ZNF143, JUND, GABPA, POU2F2, CEBPB, BHLHE40, PAX5, ELF1, CTCF, STAT5A, TCF3, ELK1, MYC, ZBTB33, BATF, NRF1, MAX, YY1, ETS1, TF, RELA, SPI1, USF1, MEF2A, RFX5, ZEB1, NFYB, SP1, MEF2C

Column: supp_gr.220079.116_Supplemental_Tables_S1-4.xlsx-Supplemental_Table_4-Unnamed_4
Caption: Supplemental Material
Genes (38): ELF1, BHLHE40, GABPA, JUN, E2F6, MAFK, NFYB, YY1, ZBTB33, SP1, THAP1, EGR1, FOSL1, CTCF, SP2, E2F4, NFYA, SPI1, USF1, ETS1, MEF2A, NRF1, ZNF263, STAT1, MAX, CEBPB, GATA2, FOS, TF, ELK1, RFX5, MAFF, GATA1, ZNF143, USF2, MYC, STAT5A, JUND

Column: supp_gr.220079.116_Supplemental_Tables_S1-4.xlsx-Supplemental_Table_4-Unnamed_8
Caption: Supplemental Material
Genes (19): NRF1, USF2, CTCF, SP2, JUND, MAX, SP1, CEBPB, JUN, TCF12, YY1, USF1, EGR1, MAFK, GABPA, ZNF143, MYC, RFX5, TF
